Paper: PMC7826967
Gene lists read by software from the paper's tables and supplementary files (Rummagene). Names were converted to human gene symbols, whatever the organism studied; row order is not kept.

Column: genes-12-00085.nxml--Unnamed_5
Caption: study, three patients had lost ambulation. Clinical features and molecular data are reported in **Table 1**  Clinical and molecular features in eleven Limb-Girdle muscular dystrophy (LGMD) patientsGeneTNPO3CAPN3SGCGSGCBSGCA
Genes (5): SGCG, SGCA, TNPO3, SGCB, CAPN3
